Paper: PMC7868939
Source: Rummagene, which extracts columns of genes from supplementary tables. Genes are given as human symbols even where the study used another organism, and not in the table's order.

Column: main.nxml--Protein
Caption: Silencing gene expression is the most frequently published approach, as evidenced by 31 publications (**Table 2**)  Silencing expression in vivoIL-13RA2ACE2NOX4PAI1SPARCCTNNB1SMAD3TGF-β1, CCL2FAKHSP47CCN2JAG1C3AR, C5ARAREG, CCN2DDR2CCN1BACH1FUT8miR-18a-5pIL-17AMMP3, CCL12, HIF1ACHST15PDE1APOSTNZEB1, ZEB2SPARC, CCR2, SMAD3LAMA1MTA1
Genes (14): ACE2 CDKN1A DCN FGF7 HGF ID2 IL10 PLAU SMAD7 SOD2 TERT TFPI VASH1 VEGFA

Column: main.nxml--Target
Genes (21): ACE2 BACH1 CCN1 CCN2 CHST15 CTNNB1 DDR2 FUT8 IL13RA2 IL17A JAG1 LAMA1 MTA1 NOX4 PDE1A POSTN PTK2 SERPINE1 SERPINH1 SMAD3 SPARC
